Gene lists read by software from the paper's tables and supplementary files (Rummagene). Names were converted to human gene symbols, whatever the organism studied; row order is not kept.

Genes (8): CYP1A2, CYP2B6, CYP2C19, CYP2C8, CYP2C9, CYP2D6, CYP3A4, OSBP2
Column: ao6c04207_si_001.pdf-8-Unnamed_0

Paper: PMC13688482
